Source: Rummagene, which extracts columns of genes from supplementary tables. Genes are given as human symbols even where the study used another organism, and not in the table's order.

Genes (5): BAG6 C6orf47 CLIC1 GPANK1 PRB3
Column: GJHS-4-87.nxml--FGD
Caption: performed in the local language Urdu. The characteristics of the FGDs are presented in **Table 1**  Characteristics of the focus groupsG1G2G3G4G5G6

Paper: PMC4776929
